Paper: PMC4229116
Source: Rummagene, which extracts columns of genes from supplementary tables. Genes are given as human symbols even where the study used another organism, and not in the table's order.

Column: pone.0112144.s005.docx-0-Unnamed_0
Caption: the test meals is shown in Figure 3 (individual data in Tables S2 and **S3**)  Individual data for ferrous gluconate absorption with and without alginate and calcium. (DOCX)  Click here for additional data file
Genes (8): ALG10 ALG13 ALG11 ALG14 ALG12 DPAGT1 ALG8 ALG9

Column: pone.0112144.s004.docx-0-Unnamed_0
Caption: Iron absorption from the test meals is shown in Figure 3 (individual data in **Tables S2**)  Individual data for ferrous gluconate absorption with and without alginate. (DOCX)  Click here for additional data file
Genes (14): ALG12 ALG9 ALG8 ALG13 ALG1 ALG3 ALG10 PDCD11 ALG11 ALG14 ALG5 ALG2 DPAGT1 ALG6
